Paper: PMC5270233
Gene lists read by software from the paper's tables and supplementary files (Rummagene). Names were converted to human gene symbols, whatever the organism studied; row order is not kept.

Column: 13040_2017_126_MOESM1_ESM.docx-0-Gene_symbol
Genes (33): LRRC32, MMP7, CCL18, AGER, FBLN2, CXCL2, ANXA3, C7, HPCAL1, ITGA7, FHL2, BACE2, SRPX, CPA3, FKBP11, LTBP1, HSD17B6, GEM, P3H2, SOX4, THY1, FCGR3A, TMEM100, CD248, IGFBP2, CLDN5, ADM, RGS5, EMP2, ALOX5AP, CXCL14, BPIFB1, CYP1B1

Column: 13040_2017_126_MOESM1_ESM.docx-1-Gene_symbol
Genes (13): ACOX2, LTF, LAMP3, THRSP, VTCN1, GRPR, NME5, CST9L, LCN2, MUCL1, CAMP, ABCC11, ABCC8
